Paper: PMC7934005
Source: Rummagene, which extracts columns of genes from supplementary tables. Genes are given as human symbols even where the study used another organism, and not in the table's order.

Column: WJG-27-677.nxml--Unnamed_1
Caption: GPCRs are a promising therapy for NAFLD treatment (Table **2**)  G protein-coupled receptor-mediated treatment in nonalcoholic fatty liver diseaseGPRC6AGPR39GPR40GPR43GPR84GPR120
Genes (7): GPR55, SUCNR1, GPR132, FFAR4, GPBAR1, GPR137, LGR5

Column: WJG-27-677.nxml--Unnamed_0
Caption: GPCRs are a promising therapy for NAFLD treatment (Table **2**)  G protein-coupled receptor-mediated treatment in nonalcoholic fatty liver diseaseGPRC6AGPR39GPR40GPR43GPR84GPR120
Genes (6): GPR84, FFAR1, FFAR2, FFAR4, GPRC6A, GPR39
